Paper: PMC7303404
Source: Rummagene, which extracts columns of genes from supplementary tables. Genes are given as human symbols even where the study used another organism, and not in the table's order.

Column: BRB3-10-e01625-s001.xlsx-Sheet2-GeneSym
Caption: muscle atrophy, and c.231_243delGCAGCAGCAGCAG (p.Q77Hfs*63) in the TBP gene associated with Parkinson's disease (Table **S1**)  Table S1  Click here for additional data file
Genes (54): COMT, PDGFRB, HSPB8, SETX, CLTC, FBXO38, CTSD, TRPM7, ARSA, KIF5A, GRN, TARDBP, DRD3, POLG, CLN5, IGHMBP2, FBXO7, PNPLA6, ABCA7, VPS35, SNCA, MATR3, NEFH, VCP, SNCB, PRPH2, TUBA4A, CLN6, SLC6A3, BSCL2, CASK, CLN3, ATP6AP2, DNAJC5, C9orf72, MPZ, FIG4, PDK3, MFN2, CUL4B, FUS, CHMP2B, SCP2, SLC8A2, NAGLU, SLC20A2, POLR3A, ALS2, PARK7, CTSF, APP, ERBB4, GIGYF2, CNKSR2

Column: BRB3-10-e01625-s001.xlsx-Sheet2-Unnamed_17
Caption: muscle atrophy, and c.231_243delGCAGCAGCAGCAG (p.Q77Hfs*63) in the TBP gene associated with Parkinson's disease (Table **S1**)  Table S1  Click here for additional data file
Genes (53): CASK, CHMP2B, KIF5A, CTSF, VCP, CUL4B, TUBA4A, SLC20A2, MFN2, TRPM7, FBXO38, PRPH2, NEFH, CLTC, POLR3A, BSCL2, SLC6A3, ARSA, FIG4, HSPB8, POLG, CNKSR2, GRN, MATR3, PNPLA6, SCP2, SETX, GIGYF2, VPS35, ATP6AP2, FUS, CLN3, PARK7, COMT, ERBB4, CLN5, FBXO7, IGHMBP2, TARDBP, DNAJC5, PDK3, PDGFRB, CTSD, CLN6, NAGLU, APP, MPZ, SLC8A2, ABCA7, SNCB, ALS2, DRD3, SNCA

Column: BRB3-10-e01625-s002.xlsx-RawData-Gene_Symbol
Caption: c.1321T>C (p.Y441H) in the MAPT gene associated with frontotemporal dementia, c.475G>A (p.E159K) in the AL**S2**  Table S2  Click here for additional data file
Genes (25): PARK7, ATXN2, C9orf72, SQSTM1, TRPM7, UNC13A, NEFH, FUS, SETX, SIGMAR1, VEGFA, DCTN1, SPG7, PRPH2, MAPT, PFN1, LMNB1, ALS2, OPTN, CHMP2B, SPG11, ELP3, FIG4, MATR3, PNPLA6
